Paper: PMC11276021
Source: Rummagene, which extracts columns of genes from supplementary tables. Genes are given as human symbols even where the study used another organism, and not in the table's order.

Column: nihpp-rs4163414v1.nxml-Table_2-Nearest_gene_s; nihpp-rs4163414v1.nxml-Table_3-Nearest_gene_s
Genes (17): WWOX AHCYL1 ALCAM PAM ZNF385D EFNA5 MROH7 KCNJ3 PAK5 ATP8A2 BRINP3 SDK1 KRTAP13-2 JMJD1C ZNF682 CRBN ZNF521
